Paper: PMC4862880
Gene lists read by software from the paper's tables and supplementary files (Rummagene). Names were converted to human gene symbols, whatever the organism studied; row order is not kept.

Column: v1.xml-Table_1-Mutated_gene_name
Genes (17): ACTN4, ASCC3, CASP8, CDC27, CDK4, CLPP, CTNNB1, EEF2, FN1, HHAT, ME1, NFYC, OS9, PPP1R3B, PTPRK, TPI1, TRAPPC1
